Gene lists read by software from the paper's tables and supplementary files (Rummagene). Names were converted to human gene symbols, whatever the organism studied; row order is not kept.

Genes (6): IL17A, IL1B, IL2, IL4, IL6, MMP8
Column: 41598_2024_Article_65821.nxml-Table_5-Dependent_variable

Genes (16): CAT, CXCL8, HSPA1A, IL13, IL17A, IL1A, IL2, IL4, IL6, MMP1, MMP2, MMP3, MMP7, MMP8, MMP9, SOD1
Column: 41598_2024_Article_65821.nxml-Table_6-Unnamed_0

Paper: PMC11219843
